Paper: PMC7505948
Source: Rummagene, which extracts columns of genes from supplementary tables. Genes are given as human symbols even where the study used another organism, and not in the table's order.

Column: fcell-08-582247.nxml--Gene_expression_affect
Caption: will affect the DNAm of different CpGs, which will affect the phenotype of depression (**Table 1**)  Epigenetic changes depression: related gene and expression5-HT1ACRMP2Tacr2NR3C1FKBP5MORC1cortisolOXTRAVPAntenatal serum estradiol
Genes (6): OXTR DPYSL2 FKBP5 NR3C1 AVP MORC1
